Paper: PMC7852392
Source: Rummagene, which extracts columns of genes from supplementary tables. Genes are given as human symbols even where the study used another organism, and not in the table's order.

Column: abc5802_Table_S2.xlsx-Sheet1-Unnamed_3
Caption: abc5802_Table_S2.xlsx
Genes (1122): A2M A2ML1 ABCA2 ABCA3 ABCA5 ABCA7 ABCA8 ABCB1 ABCG2 ABI3BP ACAA2 ACAN ACAT1 ACBD5 ACE ACO2 ACP2 ADAM10 ADAM11 ADAM17 ADAM22 ADAM23 ADAM9 ADGRB1 ADGRB3 ADGRF5 ADGRG1 ADGRL1 ADGRL2 ADGRL3 ADGRL4 ADORA1 AEBP1 AGMO AGRN AHCYL1 AHSG AKAP6 ALCAM ALDH2 ALDH4A1 ALDH5A1 ALDH6A1 ALDH9A1 ALK ALPL AMIGO1 ANO3 ANO6 ANPEP AOC3 AP2B1 APC APEX2 APLP1 APLP2 APMAP APOB APOD APOH APOM APP AQP1 AQP4 ARPC4 ARSB ARSD ARSF ARSG ASAH1 ASIC1 ASIC4 ASPH ASPN ASTN1 ASTN2 ATAD1 ATP1A1 ATP1A2 ATP1A3 ATP1B1 ATP1B2 ATP1B3 ATP2A2 ATP2B1 ATP2B4 ATP6AP1 ATP6V0E1 ATP6V0E2 ATP6V1B2 ATP6V1C1 ATP6V1G2 ATRN ATRNL1 ATRX AXL AZGP1 AZU1 B3GALNT1 B3GLCT B3GNT2 B4GAT1 BACE1 BCAM BCAN BCHE BCL2L13 BCL9 BEND7 BGN BLTP1 BMPER BMX BOC BPNT2 BRINP1 BRINP2 BRINP3 BSCL2 BSG BST1 BST2 BTBD17 BTD BTF3 BTN2A1 C11orf24 C1QA C1R C1S C2 C3 C4A C4BPA C4BPB CA10 CACHD1 CACNA1B CACNA1C CACNA2D1 CACNA2D2 CACNA2D3 CACNG8 CADM1 CADM2 CADM4 CALCRL CALML5 CALR CALU CAMK2D CASD1 CASP8AP2 CBLN2 CCDC110 CCDC91 CCS CD109 CD14 CD151 CD163 CD177 CD180 CD200 CD274 CD276 CD33 CD36 CD38 CD44 CD46 CD47 CD53 CD58 CD59 CD63 CD68 CD74 CD81 CD82 CD9 CDC50A CDH10 CDH11 CDH13 CDH18 CDH2 CDH20 CDH4 CDH6 CDH8 CDH9 CDS2 CELSR2 CEMIP2 CERS2 CERS6 CES1 CES5A CFH CFHR2 CHL1 CLIP2 CLN5 CLPTM1 CLTC CLU CNDP1 CNGA2 CNNM2 CNNM3 CNNM4 CNOT7 CNPY3 CNR1 CNRIP1 CNTN1 CNTN2 CNTN3 CNTN4 CNTN5 CNTN6 CNTNAP1 CNTNAP2 CNTNAP4 CNTNAP5 COL12A1 COL14A1 COL21A1 COL6A1 COL6A2 COL6A3 COLEC12 COLGALT1 CP CPAP CPD CPE CPM CPN2 CPQ CPVL CPZ CREG1 CRHBP CRHR1 CRK CRLF1 CRYM CS CSF1R CSMD1 CSMD2 CSPG4 CSPG5 CSRP2 CTBS CTSA CTSC CTSD CTSF CTSH CTSL CXADR CYBB DAG1 DCHS1 DCN DENND5A DEPDC5 DGCR2 DGKG DKK3 DLG3 DNASE2 DNER DNM1 DNMT1 DOCK3 DPP10 DPP6 DPP7 DPYSL2 DPYSL3 DRD1 DSC2 DSC3 DSG2 ECE1 EEA1 EEF1A1 EEF1A2 EFEMP1 EFNA3 EFNA5 EFNB1 EFNB2 EFNB3 EGFR ELANE ELAPOR2 ELFN1 ELFN2 ELMO3 EMB EMC1 EMC10 EMILIN1 EMILIN2 EMP1 EMP3 ENDOD1 ENO2 ENPEP ENPP1 ENPP2 ENPP4 ENPP5 ENPP6 ENTPD1 ENTPD2 ENTPD3 EOGT EPDR1 EPG5 EPHA4 EPHA5 EPHB2 EPHB4 EPRS1 ERAP1 ERAP2 ERBB3 ERBB4 ERGIC2 ERMP1 ERO1B ESAM EVI2A F11 F2 F3 F8 FABP5 FAM171A1 FAM171B FAM174A FAM234A FAM234B FAS FASN FAT1 FAT3 FBLN1 FBLN2 FBLN5 FBLN7 FBN1 FCGBP FCGR1A FCGRT FGA FGFR1 FGFR2 FGFR3 FGL2 FH FKBP10 FKBP9 FLNA FLRT1 FLT1 FMOD FN1 FOLH1 FOLR1 FOLR2 FOXRED2 FSTL1 FSTL4 FTH1 FUCA1 FUCA2 FUS FZD3 G3BP1 G3BP2 GAA GABBR1 GABBR2 GABRA2 GABRA3 GABRA4 GABRA5 GABRB1 GABRB2 GABRB3 GABRD GALC GALNS GALNT17 GALNT9 GBA1 GDA GDE1 GDPD5 GFRA1 GFRA2 GGCX GGT1 GGT7 GGTLC2 GLB1 GLG1 GLMP GLRB GLS GNB1 GNB2 GNPTAB GNS GOLGA4 GOLIM4 GOLM1 GOLM2 GOT2 GPC1 GPM6A GPM6B GPNMB GPR107 GPR155 GPR158 GRAMD1C GRIA1 GRIA2 GRIA3 GRIA4 GRID1 GRID2 GRIK2 GRIK3 GRIK5 GRIN1 GRIN2A GRIN2B GRM1 GRM2 GRM3 GRM5 GRM7 GUCY2C GXYLT1 HADH HAPLN4 HAUS2 HECTD1 HECW2 HEPACAM HGF HGSNAT HHIP HK1 HLA-A HLA-B HLA-C HLA-DPA1 HLA-DPB1 HLA-DRA HLA-DRB1 HMCN2 HMGB1 HNRNPL HP HP1BP3 HPX HRG HS2ST1 HS6ST3 HSD11B1 HSD17B4 HSP90B1 HSPA12A HSPA13 HSPA9 HSPG2 HYOU1 ICAM1 ICAM2 ICAM5 ICOSLG IDS IFT38 IGF1R IGF2R IGLON5 IGSF1 IGSF11 IGSF21 IGSF3 IGSF8 IGSF9B IL17RA IL17RB IL1RAPL1 IL31RA IL33R IL6ST INSR IQSEC1 IREB2 ISLR ISLR2 ITFG1 ITGA1 ITGA10 ITGA2 ITGA3 ITGA4 ITGA5 ITGA6 ITGA7 ITGA9 ITGAL ITGAM ITGAV ITGB1 ITGB2 ITGB3 ITGB4 ITGB5 ITGB8 ITIH1 ITIH4 ITIH5 ITM2B ITPR1 ITPR2 JAM2 JAM3 JCHAIN KANSL3 KCNC3 KCNC4 KCNH5 KDR KEL KIAA0319L KIAA1549L KIF18A KIF1A KIF2A KIF5C KIT KLK6 KLKB1 KMT2A KMT2C KNG1 KRT2 KRT9 L1CAM LAMA1 LAMA2 LAMA4 LAMA5 LAMB2 LAMC1 LAMC3 LAMP1 LAMP2 LAMP5 LARGE1 LDHB LGALS1 LGALS3BP LGI1 LGI2 LGMN LIFR LINGO1 LINGO2 LINS1 LMBRD1 LMF2 LMNB2 LMO1 LNPEP LONP1 LPP LRG1 LRIG1 LRP1 LRP1B LRP2 LRP4 LRPAP1 LRRC4 LRRC4B LRRC4C LRRC70 LRRC8A LRRC8B LRRC9 LRRN1 LRRN4 LRRTM2 LRRTM4 LRTM2 LSAMP LTBP1 LTBP2 LTF LUM LY75 LYVE1 M6PR MACF1 MADD MAG MAK MAML2 MAN2A2 MAN2B1 MAN2B2 MAP2 MAP2K1 MAP3K8 MAPT MARCKS MARCKSL1 MARCO MBP MCAM MCMBP MDGA1 MDGA2 MDH1 MEGF10 MEGF8 MEGF9 MELTF MERTK MET METTL22 MFAP3L MFAP4 MFGE8 MGRN1 MIA3 MINPP1 MMRN1 MMRN2 MNDA MOG MOXD1 MPO MPZ MPZL1 MPZL2 MRC1 MRC2 MSR1 MUC5AC MUTYH MYL12A MYO18A MYORG NAAA NAALAD2 NAGA NAPA NAPB NAXD NBL1 NCAM1 NCAM2 NCAN NCDN NCEH1 NCLN NCOA1 NCOA2 NCOA6 NCSTN NDNF NDRG4 NDUFA10 NECTIN1 NECTIN3 NEGR1 NELL2 NEO1 NETO1 NFASC NFRKB NHLRC3 NID2 NIT1 NKAIN3 NLGN1 NLGN4X NOMO3 NPC1 NPLOC4 NPTN NPTX1 NPTX2 NPTXR NRCAM NRP1 NRP2 NRXN1 NRXN2 NRXN3 NT5E NTM NTNG2 NTRK2 NTRK3 NUP210 NXPH1 NXPH2 NXPH4 OGDH OLFM1 OLFM2 OLFM3 OLFML1 OLFML3 OMG OPCML OR4A5 ORM1 ORM2 OSTM1 OTOG P2RX4 P2RX7 P3H4 P4HA1 P4HTM PACC1 PACSIN1 PAFAH1B1 PANX1 PARP4 PBRM1 PBXIP1 PCBP1 PCBP2 PCDH1 PCDH17 PCDH19 PCDH7 PCDH8 PCDH9 PCDHGC3 PCDHGC5 PCM1 PCSK2 PCYOX1 PECAM1 PFKL PGAP1 PI16 PIGR PIGS PIGT PILRA PIP5K1A PKD1L3 PKM PLA2G15 PLAUR PLBD1 PLBD2 PLCB1 PLD3 PLD4 PLOD1 PLOD2 PLOD3 PLPP1 PLPP3 PLTP PLXDC2 PLXNA1 PLXNA2 PLXNA4 PLXNB1 PLXNB2 PLXNB3 PLXNC1 PLXND1 PODXL PODXL2 POGLUT1 POGLUT3 POMK POMT1 PON1 PON2 POSTN POT1 POTEJ PPFIA1 PPFIA4 PPIA PPIF PPM1F PPP3CA PPP3CB PPT1 PRCP PRELP PREX2 PRG4 PRKCSH PRNP PRRC2B PRRT2 PRSS23 PSAP PSAT1 PTCHD1 PTDSS2 PTGDS PTGFRN PTPRC PTPRF PTPRJ PTPRK PTPRM PTPRN PTPRN2 PTPRO PTPRR PTPRS PTPRT PTPRU PTPRZ1 PTTG1IP RAE1 RALGAPB RALY RAMP3 RAPH1 RBBP7 RCN1 RELN RFTN2 RGMA RHBDF2 RHCG RNF13 RNF213 RNH1 ROBO1 ROBO2 RPH3A RPN2 RPS14 RREB1 RTN4R RTN4RL2 RTTN S1PR1 SAA4 SACM1L SBSPON SCAP SCARA3 SCARA5 SCARB1 SCARB2 SCCPDH SCN1A SCN1B SCN2A SCN2B SCN4B SCN8A SEC24B SEL1L SELENOP SEMA4A SEMA4B SEMA4C SEMA4D SEMA7A SEPTIN3 SEPTIN5 SEPTIN8 SERBP1 SERINC5 SERPINA1 SERPINA10 SERPINA3 SERPINA5 SERPINA6 SERPINC1 SERPIND1 SERPINE2 SERPINF1 SERPING1 SERPINI1 SEZ6L SEZ6L2 SGCB SGCD SGCE SGSH SHC4 SHISA7 SHISA9 SIAE SIDT1 SIDT2 SIGLEC5 SIRPA SIRPB1 SLC11A2 SLC12A2 SLC12A5 SLC12A9 SLC13A5 SLC14A1 SLC15A2 SLC15A4 SLC17A6 SLC17A7 SLC1A2 SLC1A3 SLC1A4 SLC22A17 SLC22A23 SLC22A4 SLC24A4 SLC29A1 SLC2A1 SLC2A13 SLC2A4 SLC39A10 SLC39A12 SLC39A6 SLC3A2 SLC43A3 SLC44A1 SLC44A2 SLC46A1 SLC4A10 SLC4A8 SLC5A5 SLC6A11 SLC6A13 SLC6A15 SLC6A17 SLC6A7 SLC7A1 SLC9A7 SLC9A9 SLFN14 SLIT1 SLIT2 SLITRK1 SLITRK2 SLITRK4 SMARCB1 SMPD1 SMYD1 SNRPD3 SOD1 SOD2 SOD3 SORBS2 SORCS1 SORL1 SORT1 SPARCL1 SPOCK2 SPOCK3 SPON1 SPPL2A SPTAN1 SPTBN1 SSR1 SSR2 ST8SIA3 STAB1 STEAP4 STIM1 STON2 STS STT3A STT3B STX1A STX1B SUGT1 SULF1 SULF2 SUN1 SUN2 SV2A SV2B SV2C SYCP2 SYNM SYNPR SYPL1 SYT9 TCTN3 TENM1 TENM2 TENM3 TENM4 TENT5D TET2 TF TFRC TGFB1 TGOLN2 THSD7A THY1 TINAGL1 TKT TLR1 TLR2 TLR3 TM2D1 TM2D3 TM9SF3 TMED4 TMED9 TMEFF1 TMEM106B TMEM131 TMEM132A TMEM132B TMEM132E TMEM145 TMEM179B TMEM181 TMEM231 TMEM245 TMEM25 TMEM259 TMEM87A TMEM9 TMOD1 TMPRSS5 TMTC4 TMX3 TNC TNFRSF21 TNFSF13 TNR TNRC6A TNXB TOR1AIP2 TOR3A TPBG TPP1 TPT1 TRHDE TRIL TRIM2 TRIO TRPM3 TRPV1 TSPAN13 TSPAN15 TSPAN3 TSPAN31 TSPAN33 TSPAN7 TSPAN8 TTN TTYH1 TTYH3 TUBA1A TUBA1C TUBA4A TUBB TUBB2A TUBB3 TUBB4A TUBB8 TXNDC15 TYRO3 UBA1 UBXN4 UCHL1 UGGT1 UGT8 UNC5A UNC5C UQCRC1 UQCRC2 USP14 USP5 VASN VAT1L VCAM1 VCAN VDAC2 VIT VSTM2A VTN VWA1 VWF WDR1 WDR48 WFS1 WNT2B XPNPEP2 XRCC5 ZBTB1 ZFYVE16 ZNF518B ZNF646 ZNF681

Column: abc5802_Table_S6.xlsx-Table_S6A-Unnamed_4; abc5802_Table_S3.xlsx-Table_S3A-Unnamed_4
Caption: abc5802_Table_S6.xlsx
Genes (341): A2M ABCA2 ABCA8 ACAN ACE ACP2 ADAM10 ADAM23 ADGRB3 ADGRG1 ADGRL1 ADGRL2 ADGRL3 ADORA1 AGRN ALCAM AMIGO1 APMAP APOB APOD APOH AQP1 ASAH1 ASPH ASTN2 ATP1A3 ATP1B1 ATP1B2 ATP1B3 ATP6AP1 ATP6V0E1 ATRN B3GLCT BCAM BCAN BGN BPNT2 BRINP1 BSCL2 BSG BST1 BST2 BTD BTN2A1 C1QA C3 C4A CACNA2D1 CACNA2D2 CACNG8 CADM1 CADM2 CADM4 CALU CASD1 CD109 CD200 CD38 CD44 CD59 CD63 CD74 CDC50A CDH10 CDH13 CDH2 CDH4 CDH6 CDH8 CDH9 CERS6 CFH CHL1 CLPTM1 CLU CNNM4 CNTN1 CNTNAP1 CNTNAP2 CNTNAP4 CNTNAP5 COL12A1 COL6A1 COL6A2 CPD CPM CPVL CSPG5 CTSA CTSF CTSL CXADR CYBB DCN DKK3 DPP10 DPP6 EGFR ELFN2 EMB EMP1 EMP3 ENPP2 ENPP5 ENTPD1 ENTPD3 EVI2A FAM234A FBLN1 FCGBP FLT1 FOLH1 GAA GABBR1 GABBR2 GABRA4 GABRB1 GABRB2 GABRB3 GALNT17 GFRA2 GLG1 GPC1 GPM6A GPM6B GPR107 GPR158 GRIA1 GRIA2 GRIA3 GRIA4 GRID1 GRIK2 GRIK5 GRIN1 GRIN2B GRM1 GRM3 GRM7 HP HPX HRG HS2ST1 HSD11B1 HSP90B1 HSPA13 HSPG2 HYOU1 ICAM1 ICAM2 ICAM5 ICOSLG IGF2R IGSF8 IGSF9B ISLR2 ITGA1 ITGA2 ITGA3 ITGA6 ITGA7 ITGAM ITGAV ITGB1 ITGB2 ITGB8 ITIH4 ITM2B JAM2 JAM3 KLKB1 KNG1 L1CAM LAMA1 LAMA2 LAMA4 LAMA5 LAMB2 LAMC1 LAMC3 LAMP1 LAMP2 LGALS3BP LINGO1 LINGO2 LNPEP LRP1 LRP1B LRP4 LRPAP1 LRRC8A LRRC8B LRRTM2 LSAMP LTF M6PR MAG MAN2B1 MCAM MDGA2 MEGF8 MEGF9 MERTK MFAP4 MIA3 MMRN2 MOG MOXD1 NAXD NCAM1 NCAM2 NCAN NCEH1 NCSTN NEGR1 NEO1 NFASC NOMO3 NPC1 NPTN NPTX2 NRCAM NRP1 NRXN1 NT5E NTM NTNG2 NTRK2 NTRK3 NXPH1 OLFM1 OLFM2 OLFM3 OLFML1 OMG OPCML ORM1 PACSIN1 PBXIP1 PCDH1 PCDH9 PCSK2 PECAM1 PIGS PLTP PLXNA1 PLXNB1 PLXNB2 PLXNB3 PLXNC1 PODXL POMT1 PPT1 PRELP PRNP PSAP PTGFRN PTPRC PTPRK PTPRN PTPRN2 PTPRZ1 RCN1 RTN4R SCARA3 SCARB2 SCN1A SEL1L SELENOP SEMA4C SEMA4D SERPINA1 SERPINA3 SERPINC1 SERPING1 SERPINI1 SEZ6L SGCE SIAE SIRPA SLC12A2 SLC12A5 SLC12A9 SLC13A5 SLC14A1 SLC17A7 SLC1A2 SLC22A17 SLC24A4 SLC29A1 SLC3A2 SLC43A3 SLC44A2 SLC46A1 SLC6A17 SLC7A1 SLC9A7 SLIT1 SOD3 SORL1 SORT1 SPARCL1 SPOCK2 STAB1 STIM1 STS STT3B STX1A STX1B SUN2 SV2A SV2B SYNPR SYPL1 TENM2 TENM3 THSD7A THY1 TINAGL1 TM9SF3 TMED9 TMEM181 TMPRSS5 TMX3 TNC TNFRSF21 TNR TPBG TPP1 TSPAN13 TSPAN15 TSPAN3 TSPAN8 TUBA1A TUBB2A TUBB3 TUBB4A TXNDC15 TYRO3 UCHL1 UGGT1

Column: abc5802_Table_S6.xlsx-Table_S6B-Unnamed_1
Caption: abc5802_Table_S6.xlsx
Genes (90): A2M ACAN ADAM23 ADGRG1 ALCAM APMAP APOD ASAH1 ATP1B1 ATP1B2 ATP1B3 ATP6AP1 ATRN CACNA2D1 CACNA2D2 CDH13 CDH2 CHL1 CLU CNTN1 CNTNAP1 CNTNAP2 CPM CSPG5 DPP10 DPP6 GABBR1 GABBR2 GABRB2 GPR158 GRIA1 GRIA2 GRIA3 GRIA4 GRIN1 GRIN2B GRM3 HSP90B1 HSPA13 HSPG2 HYOU1 ISLR2 ITGA1 ITGA3 ITGA6 ITGAV ITGB1 ITIH4 KNG1 L1CAM LAMA1 LAMA2 LAMB2 LAMC1 LAMP1 LRP1 LRP1B M6PR MEGF9 NEGR1 NEO1 NFASC NPTN NPTX2 NRCAM NT5E NTM NTRK2 NTRK3 OLFM3 PCSK2 PLXNB2 PLXNC1 PPT1 PSAP SCARB2 SEMA4D SIRPA SLC1A2 SLC3A2 SLC44A2 SORL1 SPARCL1 SPOCK2 STIM1 STS STT3B SV2A TNR TPP1

Column: abc5802_Table_S4.xlsx-Table_S4A-Unnamed_1
Caption: abc5802_Table_S4.xlsx
Genes (91): ABI3BP ACO2 ATP1B3 BGN CACNA1B CD109 CD9 CDH2 CERS2 CES1 CFH CFHR2 CNTNAP1 COL14A1 COL6A2 COL6A3 CPN2 ELFN1 FAM171B FAS FBN1 FCGRT FGL2 FN1 FUCA2 GABBR2 GGT7 GPM6A GRIA1 GRIN1 GRIN2A HAPLN4 HGF HLA-DRA HP HPX HSPG2 ICAM5 IGF2R IGSF8 ITGA1 ITGA3 ITGA7 ITIH4 LAMA4 LAMA5 LAMP1 LAMP2 LIFR LRG1 LRP1 LRRTM4 LUM LYVE1 MERTK MMRN2 MPZL1 NCAM1 NECTIN1 NFASC NPC1 NPTN NRCAM P2RX7 PCDHGC5 PCSK2 PLBD2 PLOD2 PLTP PLXNA1 PLXNB2 PLXNC1 PLXND1 PSAP PTDSS2 PTPRF PTPRK ROBO2 SCARB2 SEMA4D SERPINC1 SLC44A2 SLC6A11 SOD3 SORL1 TFRC THSD7A TNC TPBG TPP1 TXNDC15

Column: abc5802_Table_S4.xlsx-Table_S4B-Unnamed_1
Caption: abc5802_Table_S4.xlsx
Genes (39): ADGRG1 ALPL APMAP ASPH ATP1A3 ATP1B1 ATP1B2 BPNT2 CNTNAP2 COL12A1 DNER DPP6 FAM174A GABBR1 GALNT17 GPM6B GPR158 GRIA4 GRM3 HSPA13 ITGB2 LARGE1 LINGO1 MOXD1 NPLOC4 NT5E NTRK3 OLFM1 OPCML PGAP1 PON1 SLC11A2 SLC17A7 SLC39A6 STS TENM4 TMEM181 TNR UCHL1

Column: abc5802_Table_S4.xlsx-Table_S4C-Unnamed_1
Caption: abc5802_Table_S4.xlsx
Genes (6): CD63 CDH13 CNTN1 COL6A1 L1CAM NEO1

Column: abc5802_Table_S4.xlsx-Table_S4D-Table_S4D_List_of_differentially_N-glycosylated_proteins_and_glycosites_shared_between_human_AD_and_APP_PS1_mouse_model
Caption: abc5802_Table_S4.xlsx
Genes (62): ADGRG1 ALPL APMAP ATP1B1 ATP1B2 ATP1B3 CDH13 CDH2 CNTN1 CNTNAP1 CNTNAP2 DPP6 FAM171B GABBR1 GABBR2 GGT7 GPR158 GRIA1 GRIA4 GRIN1 GRIN2A GRM3 HAPLN4 HSPA13 HSPG2 ICAM5 IGF2R IGSF8 ITGA1 ITGA3 ITIH4 L1CAM LAMP1 LAMP2 LRP1 MERTK NCAM1 NECTIN1 NEO1 NFASC NPC1 NPTN NRCAM NT5E NTRK3 P2RX7 PCSK2 PGAP1 PLBD2 PLXNB2 PLXNC1 PLXND1 PSAP SCARB2 SEMA4D SLC44A2 SORL1 STS TENM4 TNR TPP1 TXNDC15

Column: abc5802_Table_S3.xlsx-Table_S3B-Unnamed_4
Caption: abc5802_Table_S3.xlsx
Genes (89): A2M ADGRG1 APMAP APOH ASAH1 ASPH ATP1A3 ATP1B1 ATP1B2 BPNT2 BST1 CD63 CDH13 CFH CNNM4 CNTN1 CNTNAP1 CNTNAP2 COL12A1 COL6A1 COL6A2 CPVL DPP10 DPP6 EMP1 EMP3 FAM234A GABBR1 GPM6A GPM6B GPR158 GRIA1 GRIA2 GRIA3 GRIA4 GRIN1 GRM3 HP HPX HSPA13 ICAM1 IGSF9B ITGA1 ITGA3 ITGA7 ITGB2 ITIH4 L1CAM LAMA1 LAMA5 LAMP1 LINGO1 LNPEP LRP1 LRP4 LRRC8B MAG MFAP4 MMRN2 MOG MOXD1 NCAM1 NEO1 NFASC NPTN NRCAM NT5E NTRK3 OLFM1 OPCML PCDH9 PCSK2 PLXNB2 PSAP SCARB2 SEMA4D SERPINC1 SLC12A9 SLC17A7 SLC44A2 SOD3 STAB1 STS TMEM181 TNR TPBG TPP1 TYRO3 UCHL1

Column: abc5802_Table_S3.xlsx-Table_S3C-Unnamed_4
Caption: abc5802_Table_S3.xlsx
Genes (86): ABI3BP ACO2 ALPL ATP1B3 BGN CACNA1B CD109 CD9 CDH13 CDH2 CERS2 CES1 CFHR2 CNTNAP1 COL14A1 COL6A1 COL6A2 COL6A3 CPN2 DNER ELFN1 FAM171B FAM174A FAS FBN1 FCGRT FGL2 FN1 FUCA2 GABBR2 GALNT17 GGT7 GRIN1 GRIN2A HAPLN4 HGF HLA-DRA HSPG2 ICAM5 IGF2R IGSF8 ITGA1 ITGA3 L1CAM LAMA4 LAMA5 LAMP2 LARGE1 LIFR LRG1 LRP1 LRRTM4 LUM LYVE1 MERTK MMRN2 MPZL1 NECTIN1 NEO1 NFASC NPC1 NPLOC4 NRCAM P2RX7 PCDHGC5 PGAP1 PLBD2 PLOD2 PLTP PLXNA1 PLXNC1 PLXND1 PON1 PTDSS2 PTPRF PTPRK ROBO2 SLC11A2 SLC39A6 SLC6A11 SORL1 TENM4 TFRC THSD7A TNC TXNDC15
